Paper: PMC12153846
Gene lists read by software from the paper's tables and supplementary files (Rummagene). Names were converted to human gene symbols, whatever the organism studied; row order is not kept.

Column: animals-15-01590.nxml-Table_2-Gene_Name
Genes (6): AKR1C4, FRAS1, GPCPD1, GRM4, PER2, UBA7
